Paper: PMC10713123
Source: Rummagene, which extracts columns of genes from supplementary tables. Genes are given as human symbols even where the study used another organism, and not in the table's order.

Column: vbad172.nxml--G1
Caption: targets for future drug development. Other methods are applied to the GBM study, and **Table 3**  The identified 13 differential edges with probability larger than 0.7 under nine different methodsGAB1ITGB3JAK1RAF1TGFAUBE2D2STAT3MLLT4SOS2
Genes (10): ITGB3 PIK3CG AFDN SHC1 STAT3 IRS1 EGF JAK2 EGFR JAK1

Column: vbad172.nxml--G2
Genes (9): UBE2D2 ITGB3 JAK1 RAF1 SOS2 STAT3 GAB1 TGFA AFDN
